Paper: PMC13022691
Gene lists read by software from the paper's tables and supplementary files (Rummagene). Names were converted to human gene symbols, whatever the organism studied; row order is not kept.

Column: v1.xml--Gene
Genes (6): GAPDH, SNAI1, SNAI2, TWIST1, ZEB1, ZEB2
